Paper: PMC6710258
Gene lists read by software from the paper's tables and supplementary files (Rummagene). Names were converted to human gene symbols, whatever the organism studied; row order is not kept.

Column: 41467_2019_11722_MOESM15_ESM.xlsx-Supp_Figure_14-Unnamed_1
Caption: differentially expressed between monomicrobial and polymicrobial NSTIs was further evaluated by qRT-PCR (Supplementary Figure **14**)  Source Data
Genes (10): COL6A1, CXCL10, FN1, G0S2, HLA-C, MMP1, MMP14, MMP19, OAS3, RIGI
